Paper: PMC10302048
Source: Rummagene, which extracts columns of genes from supplementary tables. Genes are given as human symbols even where the study used another organism, and not in the table's order.

Column: jpm-13-01019.pdf-0-Primer_Name
Genes (6): HSPA1A, BCL2, TCEAL1, MYC, POU5F1, NANOG
